Gene lists read by software from the paper's tables and supplementary files (Rummagene). Names were converted to human gene symbols, whatever the organism studied; row order is not kept.

Genes (7): DUSP2, FGF1, MSC, NF2, STAT3, VEGFA, VHL
Column: ijms-25-09147.nxml-Table_4-Samples

Paper: PMC11395461
